Paper: PMC12857345
Gene lists read by software from the paper's tables and supplementary files (Rummagene). Names were converted to human gene symbols, whatever the organism studied; row order is not kept.

Column: main.nxml-Table_1-Unnamed_0
Genes (11): MYC, GDF9, LATS1, CASP3, STK3, CYP11A1, YAP1, STK4, LATS2, STAR, FSHR
